Paper: PMC3907090
Source: Rummagene, which extracts columns of genes from supplementary tables. Genes are given as human symbols even where the study used another organism, and not in the table's order.

Column: v1.xml-Table_1-Gene
Genes (5): ABCB11 CYP27A1 SCD SREBF2 CYP7A1
